Source: Rummagene, which extracts columns of genes from supplementary tables. Genes are given as human symbols even where the study used another organism, and not in the table's order.

Genes (31): SEL1L3 KLHL29 ACKR3 HR CAPG RASD1 CYB5B CHCHD2 LMNA LTBP1 BLNK KCNN4 USP13 CRB3 SRP9 MT-ATP8 ABHD17A SVIL COX14 DAD1 ITPK1 SETBP1 PDCL3 MIEN1 EFHD2 NDUFA3 KRT23 PTPRD GJA1 DCXR GAB2
Column: 12951_2024_Article_2903.nxml-Table_1-Gene

Genes (5): MIEN1 CTLA4 CD274 LTBP1 CRB3
Column: 12951_2024_2903_MOESM1_ESM.docx-1-Name

Paper: PMC11487847
